Paper: PMC8178505
Source: Rummagene, which extracts columns of genes from supplementary tables. Genes are given as human symbols even where the study used another organism, and not in the table's order.

Column: CAM4-10-3545-s001.docx-0-TP53
Caption: Seventy significantly mutated genes (SMGs) were included to determine the EC panel in‐house (Table **S1**)  Table S1‐S5  Click here for additional data file
Genes (9): ARID1A CDX2 EGFR GATA6 KDM6A PIK3CA SOX2 SYNE1 XIRP2

Column: CAM4-10-3545-s001.docx-0-NOTCH1
Caption: Seventy significantly mutated genes (SMGs) were included to determine the EC panel in‐house (Table **S1**)  Table S1‐S5  Click here for additional data file
Genes (9): ATP6V1G3 BCL6 EP300 KEAP1 PTEN PTGS2 SMAD4 STOML3 VEGFA

Column: CAM4-10-3545-s001.docx-0-ADAM29
Caption: Seventy significantly mutated genes (SMGs) were included to determine the EC panel in‐house (Table **S1**)  Table S1‐S5  Click here for additional data file
Genes (9): CTNNA2 FAM135B FHIT KIF1A KMT2C KRAS MYC RB1 TP63

Column: CAM4-10-3545-s001.docx-0-AJUBA
Caption: Seventy significantly mutated genes (SMGs) were included to determine the EC panel in‐house (Table **S1**)  Table S1‐S5  Click here for additional data file
Genes (9): CCND1 FAT1 KLF5 KMT2D MUC16 NFE2L2 POU6F2 RUNX1 SETD1B

Column: CAM4-10-3545-s001.docx-0-ASH1L
Caption: Seventy significantly mutated genes (SMGs) were included to determine the EC panel in‐house (Table **S1**)  Table S1‐S5  Click here for additional data file
Genes (9): ERBB2 EYS FAT2 KRT8 NFE2L2 NOTCH2 SMAD2 TET2 YAP1

Column: CAM4-10-3545-s001.docx-0-CDKN2A
Caption: Seventy significantly mutated genes (SMGs) were included to determine the EC panel in‐house (Table **S1**)  Table S1‐S5  Click here for additional data file
Genes (9): ANO5 CCSER1 CTNNB1 FAT3 IGF1R MET NOTCH3 PCDH9 ZNF750

Column: CAM4-10-3545-s001.docx-0-CREBBP
Caption: Seventy significantly mutated genes (SMGs) were included to determine the EC panel in‐house (Table **S1**)  Table S1‐S5  Click here for additional data file
Genes (9): BRAF CDX1 CSMD3 FBXW7 GATA4 LRP1B PANK3 SLC17A5 TGFBR2
